Source: Rummagene, which extracts columns of genes from supplementary tables. Genes are given as human symbols even where the study used another organism, and not in the table's order.

Genes (96): ACAA2, ADCK1, AFG3L2, AGK, ALKBH7, AP3B1, APOOL, ARHGAP11B, ATF2, ATP5IF1, BAD, BAK1, BAX, BBC3, BCL2, BCL2L1, BCL2L11, BCL2L2, BCS1L, BID, BLOC1S2, BNIP3, BNIP3L, BOK, CALM3, CAMK2A, CHCHD10, CIBAR1, CLN8, CNP, COX18, DNAJC11, EYA2, FZD9, GCLC, GHITM, GSK3A, GZMB, HEBP2, HIP1R, HK2, HSP90AA1, HSPA1A, HSPA4, LETM1, MAIP1, MAPK8, MICOS10, MICOS13, MOAP1, MPV17L, MTX3, MUL1, MYC, NAIF1, NDUFA13, NMT1, NOL3, OMA1, OXA1L, PDCD5, PEX5, PINK1, PMAIP1, PPIF, RCC1L, ROMO1, RTL10, SLC25A31, SLC25A4, SLC25A5, SLC35F6, SLC9A1, SNCA, SPG7, STPG1, TAFAZZIN, THEM4, TIMM10, TIMM10B, TIMM13, TIMM22, TIMM29, TIMM50, TIMM8A, TIMM8B, TIMM9, TMEM102, TMEM11, TMEM14A, TOMM22, TOMM70, TP53, TRMT10B, UQCC3, ZNF205
Column: 41467_2022_32488_MOESM6_ESM.xlsx-S3A_Localization_GO_Markers-Unnamed_31
Caption: 2-to-5-fold (Fig. 1C). In contrast, influenza downregulates many MCS proteins by approximately 2-fold, and HCoV-OC4**3**  Supplementary Data 3

Genes (34): AKR1C1, ASPH, ATL3, CANX, CCDC47, COMT, CYP51A1, EMD, HACD3, HSP90B1, IKBIP, KTN1, LRRC59, MTDH, MXRA7, NSDHL, P4HA2, PDIA3, RCN2, RPL10, RPL13, RPL24, RPL27A, RPN1, RPS16, RPS23, RPS24, RPS26, RPS3A, RPS6, RPS8, RTN1, RTN4, SOAT1
Column: 41467_2022_32488_MOESM6_ESM.xlsx-TableS3B_HCMV-Comparisons-Unnamed_14
Caption: 2-to-5-fold (Fig. 1C). In contrast, influenza downregulates many MCS proteins by approximately 2-fold, and HCoV-OC4**3**  Supplementary Data 3

Genes (92): AARS2, AASS, ACAD9, ACADM, ACADS, ACAT1, ALDH18A1, ALDH1L2, ALDH6A1, ATAD3A, ATAD3B, ATP5F1B, ATP5IF1, BCL2L13, CCM2, COA3, COQ8B, COX20, COX5B, COX7A2L, CPOX, CS, CYCS, DAP3, DHODH, DIABLO, ECHS1, ECI1, ECI2, ETFA, ETFB, ETHE1, FAHD1, FAM162A, FASTKD4, FDX1, FDXR, FH, GRSF1, HADHA, HCCS, HIBCH, HINT2, HSDL2, HSPD1, IARS2, IDH3A, IDH3B, KGD4, L2HGDH, LONP1, LRPPRC, MAOA, MCCC2, MDH2, MIPEP, MRPL10, MTHFD1L, MTIF2, NDUFAF2, NDUFB6, NDUFB8, OCIAD2, OGDH, OXCT1, PC, PCK2, PHB2, PMPCA, PMPCB, PTCD3, PTPMT1, SDHA, SFXN1, SFXN3, SLC25A24, SUCLA2, TACO1, TEFM, TFAM, TFB2M, TIMM17A, TIMM44, TIMMDC1, TOMM20, TOMM22, TOMM40, TOMM70, TRAP1, TUFM, UQCRC2, UQCRQ
Column: 41467_2022_32488_MOESM6_ESM.xlsx-TableS3B_HCMV-Comparisons-Unnamed_21
Caption: 2-to-5-fold (Fig. 1C). In contrast, influenza downregulates many MCS proteins by approximately 2-fold, and HCoV-OC4**3**  Supplementary Data 3

Genes (11): ABCD3, ACAA1, AGPS, ECI2, FAR1, GSTK1, HSD17B4, PEX13, PEX14, PEX3, SCP2
Column: 41467_2022_32488_MOESM6_ESM.xlsx-TableS3B_HCMV-Comparisons-Unnamed_28
Caption: 2-to-5-fold (Fig. 1C). In contrast, influenza downregulates many MCS proteins by approximately 2-fold, and HCoV-OC4**3**  Supplementary Data 3

Genes (5): ANKFY1, CLTC, RAB5C, SNX1, VPS26A
Column: 41467_2022_32488_MOESM6_ESM.xlsx-TableS3B_HCMV-Comparisons-Unnamed_35
Caption: 2-to-5-fold (Fig. 1C). In contrast, influenza downregulates many MCS proteins by approximately 2-fold, and HCoV-OC4**3**  Supplementary Data 3

Genes (11): CLTC, GRN, SNX1, SNX2, SNX6, STX7, TFRC, TMEM106B, TMEM192, VPS26A, VPS35
Column: 41467_2022_32488_MOESM6_ESM.xlsx-TableS3B_HCMV-Comparisons-Unnamed_42
Caption: 2-to-5-fold (Fig. 1C). In contrast, influenza downregulates many MCS proteins by approximately 2-fold, and HCoV-OC4**3**  Supplementary Data 3

Genes (22): B2M, B4GALT1, CAND1, COPB1, COPE, FAM114A1, FAM3C, GOLGA2, GOLGB1, GOLIM4, GOLM2, IGF2R, MAN1A2, SLC35E1, STX12, TGOLN2, TMEM165, TRIP11, USO1, VTI1B, YIPF3, ZFPL1
Column: 41467_2022_32488_MOESM6_ESM.xlsx-TableS3B_HCMV-Comparisons-Unnamed_49
Caption: 2-to-5-fold (Fig. 1C). In contrast, influenza downregulates many MCS proteins by approximately 2-fold, and HCoV-OC4**3**  Supplementary Data 3

Genes (42): AFDN, AHNAK, AHNAK2, AKAP12, B2M, BAIAP2, BASP1, CALD1, CAVIN2, CSPG4, CTNNA1, CTNNB1, CTNND1, DAB2, EEF2, ENO1, EPB41L2, EZR, FASN, FLNA, FYN, HSPB1, LIMA1, MAP4, MSN, MYO1B, MYO1C, NF2, NIBAN2, PALM, PANX1, PHGDH, RAB23, S100A6, SCRIB, SLC16A1, SLC1A5, SLC2A1, SOD1, STOM, STX4, TBC1D10A
Column: 41467_2022_32488_MOESM6_ESM.xlsx-TableS3B_HCMV-Comparisons-Unnamed_56
Caption: 2-to-5-fold (Fig. 1C). In contrast, influenza downregulates many MCS proteins by approximately 2-fold, and HCoV-OC4**3**  Supplementary Data 3

Genes (5): FAF2, HSD17B11, LPCAT1, NSDHL, PLIN3
Column: 41467_2022_32488_MOESM6_ESM.xlsx-TableS3B_HCMV-Comparisons-Unnamed_63
Caption: 2-to-5-fold (Fig. 1C). In contrast, influenza downregulates many MCS proteins by approximately 2-fold, and HCoV-OC4**3**  Supplementary Data 3

Genes (88): ABCE1, AHNAK, AHNAK2, AKAP12, AKR1C1, ALG2, AP1G1, ARHGEF1, ASNS, B2M, BAIAP2, CAND1, CARS1, CAVIN2, CNN3, COPB1, CSE1L, CYB5A, DARS1, DOCK5, EEF2, EIF2AK2, EIF2S1, EIF4G1, ENO1, EPRS1, ESD, FAM114A1, FASN, FKBP4, FLII, FLNA, FXR1, FYN, G6PD, GCN1, HARS1, HSP90AA1, HSPB1, HSPH1, KIF5B, KPNB1, LIMA1, MAP1B, MAP4, MAPRE1, MTHFD1, NF2, NIBAN2, OLA1, PHGDH, PKM, PRKCD, PSMC1, PSMD3, RAB23, RANGAP1, RARS1, RDH14, RNH1, RPL10, RPL13, RPL19, RPL24, RPL27A, RPN1, RPS16, RPS23, RPS24, RPS26, RPS3A, RPS6, RPS8, S100A6, SERBP1, SND1, SOD1, SQSTM1, ST13, STAT1, STRAP, TXN, VARS1, VCP, WARS1, XPNPEP1, XPO1, YBX1
Column: 41467_2022_32488_MOESM6_ESM.xlsx-TableS3B_HCMV-Comparisons-Unnamed_70
Caption: 2-to-5-fold (Fig. 1C). In contrast, influenza downregulates many MCS proteins by approximately 2-fold, and HCoV-OC4**3**  Supplementary Data 3

Genes (46): CAND1, CNDP2, CSE1L, CSPG4, DOCK1, ELAC2, FAHD1, FAM114A1, FKBP4, FLII, GET3, HNRNPA2B1, HNRNPC, HNRNPD, HNRNPH1, HNRNPK, HNRNPU, HSPH1, ITCH, KPNA2, KPNB1, LONP1, MGLL, MYO6, NONO, NUCLEOLIN, PALM, PDXK, PKN2, PRPF8, PSMA1, PSMC1, PSMD3, PSMD7, RAN, RDH14, RPL27, SCRIB, STAT1, TGOLN2, TKT, TXN, VCP, WASHC4, WASHC5, XPO1
Column: 41467_2022_32488_MOESM6_ESM.xlsx-TableS3B_HCMV-Comparisons-Unnamed_77
Caption: 2-to-5-fold (Fig. 1C). In contrast, influenza downregulates many MCS proteins by approximately 2-fold, and HCoV-OC4**3**  Supplementary Data 3

Genes (49): ACBD4, ACBD5, ANXA1, ANXA6, BCAP31, CERT1, CORO1C, DNM2, EGFR, ESYT1, ESYT2, FIS1, GSK3B, INF2, ITPR1, ITPR3, MFF, MFN1, MFN2, MOSPD2, MTX1, MTX2, NPC1, OPA1, ORAI1, PACS2, PDZD8, RAB7A, RAB9A, RHOT1, RHOT2, RRBP1, RTN3, SAMM50, STARD3, STARD3NL, STIM1, STIMATE, STX17, SYNJ2BP, TBC1D15, TMCC1, VAMP8, VAPA, VAPB, VDAC1, VDAC2, VDAC3, VMP1
Column: 41467_2022_32488_MOESM6_ESM.xlsx-TableS3B_HCMV-Comparisons-Unnamed_84; 41467_2022_32488_MOESM6_ESM.xlsx-TableS3C_HSV-1-Comparisons-Unnamed_72; 41467_2022_32488_MOESM6_ESM.xlsx-TableS3D_InflA-Comparisons-Unnamed_84; 41467_2022_32488_MOESM6_ESM.xlsx-TableS3E_OC43-Comparisons-Unnamed_60; 41467_2022_32488_MOESM5_ESM.xlsx-A_HCMV-Unnamed_1; and 1 more
Caption: 2-to-5-fold (Fig. 1C). In contrast, influenza downregulates many MCS proteins by approximately 2-fold, and HCoV-OC4**3**  Supplementary Data 3

Genes (50): AFG3L2, AHNAK, ANO6, ANXA2, ANXA6, ATP1B1, ATP2A2, ATP2B1, ATP2B4, ATP2C1, BAX, CACNA2D1, CAMK2D, CUL5, DMD, ERO1A, FYN, G6PD, GSTO1, HSPA2, ITGAV, LETM1, LGALS3, LYN, MCOLN1, MCU, MICU1, MICU2, MICU3, NIPSNAP2, P2RX4, PANX1, PKD2, PMPCB, PRKACA, PRNP, PSEN1, SEC61A1, SLC25A25, SLC3A2, SLC9A1, STOML2, THY1, TMCO1, TMEM165, TRPA1, TRPM4, TRPV2, VDAC1, YWHAE
Column: 41467_2022_32488_MOESM6_ESM.xlsx-TableS3B_HCMV-Comparisons-Unnamed_98
Caption: 2-to-5-fold (Fig. 1C). In contrast, influenza downregulates many MCS proteins by approximately 2-fold, and HCoV-OC4**3**  Supplementary Data 3

Genes (55): ABCD1, ACADVL, ACSL3, APOB, APOE, ASAH1, ATP1A1, CAPN2, CAV1, CD81, CDC42, CERS2, CHP1, CPT1A, DAB2, DAGLB, DHCR7, DKK3, DNAJC19, EIF6, ERLIN1, ERLIN2, H6PD, IDH1, IGFBP7, LACTB, LAMTOR1, LONP2, LPCAT1, LPGAT1, LYN, MACROH2A1, MBOAT7, MLYCD, MTOR, NPC2, OPA3, PDGFRB, PDK1, PHB2, PIP4K2A, PIP4K2B, PLPP1, POR, PRKCD, PSAP, RNF213, SCARB1, SIRT3, SOD1, SRC, STOML2, STUB1, TSPO, ZMPSTE24
Column: 41467_2022_32488_MOESM6_ESM.xlsx-TableS3B_HCMV-Comparisons-Unnamed_105
Caption: 2-to-5-fold (Fig. 1C). In contrast, influenza downregulates many MCS proteins by approximately 2-fold, and HCoV-OC4**3**  Supplementary Data 3

Genes (118): ABCC4, ABCD1, ABCD3, ACOT8, ACTC1, ACTG1, ACTR2, ACTR3, ARF4, ARL8B, ATP2A2, ATP6V0D1, ATP6V1D, AUP1, C1QBP, CCDC88A, CENPE, CFL2, CNOT1, CSRP1, CSRP2, DCTN1, DDX28, DDX3X, DDX6, DHX30, DYNC1H1, DYNLL1, EHD1, EHD2, EHD4, EIF6, EXOC5, FASTKD2, FLII, FLNA, FLNC, FSCN1, G3BP1, GDI2, GOLGA2, GSN, HACL1, HNRNPU, ITGB1, KPNB1, LAMA5, LONP2, MAP1LC3B, MAP4, MAPRE1, MRPL20, MRPL22, MRPS11, MRPS2, MRPS7, MSN, NECTIN2, PAFAH1B1, PARVA, PDCD6IP, PDGFRB, PEX11B, PEX13, PEX14, PEX16, PEX3, PIP4K2A, PIP4K2B, PLEC, POLDIP2, PRKAR1A, RAB14, RAB23, RAB32, RAB34, RAB3GAP2, RAB8A, RAB8B, RALB, RDX, RHOA, RNF213, RO60, RPL10, RPL11, RPL24, RPL3, RPL38, RPL5, RPL6, RPLP0, RPS19, RPS3, RPS5, RPSA, SCFD1, SCP2, SDCBP, SEC22B, SH3GLB1, SNAP29, SRC, STING1, STX12, STX18, STX7, TCIRG1, TMEM135, TMOD3, TTN, TUBB, TXNDC15, VPS11, VPS4A, WASHC5, WDR1, WDR11
Column: 41467_2022_32488_MOESM6_ESM.xlsx-TableS3B_HCMV-Comparisons-Unnamed_112
Caption: 2-to-5-fold (Fig. 1C). In contrast, influenza downregulates many MCS proteins by approximately 2-fold, and HCoV-OC4**3**  Supplementary Data 3

Genes (141): ABCC4, ACTG1, ANO6, ANXA2, AP1B1, AP2A2, AP2B1, AP2M1, AP2S1, AP3B1, ARCN1, ARF4, ATP2A2, ATP2C1, ATP6AP1, ATP9A, B2M, CANX, CAP1, CASK, CCZ1B, CD151, CD47, CD9, CDC42, CDH13, CLTC, CLU, CNN2, COPA, COPB1, COPG1, CPNE1, CSNK1G1, CUL3, DAB2, DNAJC5, DPYSL2, EEA1, EHD1, EHD4, EPHB2, ERGIC1, EXOC2, EXOC5, EXOC6B, EXOC7, EXOC8, FLNA, FLOT1, FYN, GDI1, GIPC1, GNAI2, GOLGA5, GOLGA7, GSN, HIP1, HNRNPK, HRAS, HSPA8, HSPG2, HYOU1, IER3IP1, IGF2R, ITGAV, ITGB3, LAMP1, LAMTOR1, LGALS3, LMBRD1, LRPAP1, LYN, MACF1, MAPK1, MRC2, MYO18A, MYO5A, MYO6, NAPA, NAPG, NBAS, OCIAD2, PDCD6IP, PIP4K2A, PIP4P2, PIP5K1A, PLIN3, PPT1, PREB, PRKCD, PRKCI, RAB11B, RAB21, RAB22A, RAB31, RAB32, RAB34, RAB35, RAB8B, RAC1, RACK1, RALA, RINT1, S100A13, SCARB1, SCFD1, SCFD2, SDCBP, SDF4, SEC23A, SEC24C, SERPINE1, SH3BP4, SLC1A1, SNAP23, SNX3, SNX6, SPTBN1, STX12, STX2, STX4, STXBP1, STXBP3, TBC1D10A, TBC1D10B, TGM2, THBS1, TM9SF4, TMED10, TMEM115, TRIP11, VAMP3, VAMP7, VCP, VPS11, VPS13C, VPS4A, WDR11, YES1, YIPF5
Column: 41467_2022_32488_MOESM6_ESM.xlsx-TableS3B_HCMV-Comparisons-Unnamed_119
Caption: 2-to-5-fold (Fig. 1C). In contrast, influenza downregulates many MCS proteins by approximately 2-fold, and HCoV-OC4**3**  Supplementary Data 3

Genes (102): ADAM17, ADAM9, ALDH1A2, ARF4, ARF6, ATP2B4, BAIAP2, CASK, CAT, CAV1, CD109, CD44, COL1A1, COL1A2, COL4A2, CORO1B, CPNE3, CPS1, CRK, CTNNB1, CYFIP1, DAB2, DCN, DHCR24, DKK3, DYNC1LI2, EEF1A1, EHD1, EHD4, EMD, EMILIN1, ENG, EPHA2, EPN2, EXT2, FBN1, FERMT2, FKBP8, FLNA, FYN, GIPC1, GLG1, GPC1, GSN, HNRNPK, HRAS, HSP90AB1, HSPA5, HSPB1, HTRA2, HYOU1, IER3IP1, IGF2R, ILK, IQGAP1, ITGA3, ITGA5, ITGB3, ITGB5, KIDINS220, LEMD2, LGMN, LIMS1, MAP1B, MAPK1, MYO1C, NDUFA13, NDUFAF4, NDUFS1, NF1, NIBAN2, NOTCH2, NPTN, NUCLEOLIN, PALS1, PDGFRB, PHB2, PRKCD, PRKCI, PTTG1IP, RAB14, RAB35, RACK1, RDX, ROCK1, ROCK2, RPS3, SDCBP, SLC35F6, SNX6, SRC, STRAP, STUB1, TGM2, THBS1, TIMP1, TJP1, TWF2, TWSG1, UFL1, YES1, ZYX
Column: 41467_2022_32488_MOESM6_ESM.xlsx-TableS3B_HCMV-Comparisons-Unnamed_126
Caption: 2-to-5-fold (Fig. 1C). In contrast, influenza downregulates many MCS proteins by approximately 2-fold, and HCoV-OC4**3**  Supplementary Data 3

Genes (33): ACAA2, ADCK1, AFG3L2, AGK, AP3B1, APOOL, ATP5IF1, BAK1, BAX, BCS1L, CNP, DNAJC11, HIP1R, HSP90AA1, HSPA4, LETM1, MICOS13, NDUFA13, OXA1L, PPIF, RCC1L, SLC25A4, SLC25A5, SLC35F6, SLC9A1, SPG7, TIMM13, TIMM29, TIMM50, TIMM8A, TMEM11, TOMM22, TOMM70
Column: 41467_2022_32488_MOESM6_ESM.xlsx-TableS3B_HCMV-Comparisons-Unnamed_133
Caption: 2-to-5-fold (Fig. 1C). In contrast, influenza downregulates many MCS proteins by approximately 2-fold, and HCoV-OC4**3**  Supplementary Data 3

Genes (39): AKR1C1, ASPH, ATL3, BCAP31, CANX, CAST, CCDC47, COMT, CYP51A1, EDEM1, ELOVL5, EMD, FGB, HSP90B1, IKBIP, KTN1, LRRC59, MTDH, MXRA7, NSDHL, P4HA2, PDIA3, RCN2, RPL10, RPL13, RPL24, RPL27A, RPN1, RPS16, RPS23, RPS24, RPS3A, RPS6, RPS8, RTN4, SCD, SOAT1, SYVN1, TMEM230
Column: 41467_2022_32488_MOESM6_ESM.xlsx-TableS3C_HSV-1-Comparisons-Unnamed_12
Caption: 2-to-5-fold (Fig. 1C). In contrast, influenza downregulates many MCS proteins by approximately 2-fold, and HCoV-OC4**3**  Supplementary Data 3

Genes (100): AARS2, AASS, ACAD9, ACADM, ACADS, ACAT1, ALDH18A1, ALDH1L2, ALDH6A1, ARMC10, ATAD3A, ATAD3B, ATP5F1B, ATP5IF1, BAD, BCL2L13, CCDC90B, CCM2, COA3, COX20, COX5B, COX7A2L, CPOX, CS, CYCS, DAP3, DHODH, DIABLO, ECHS1, ECI1, ECI2, EIF4E2, ERAL1, ETFA, ETFB, ETHE1, FAHD1, FAM162A, FASTKD4, FDX1, FDXR, FH, GRSF1, HADHA, HCCS, HEATR1, HIBCH, HINT2, HSDL2, HSPD1, IARS2, IDH3A, IDH3B, KGD4, L2HGDH, LONP1, LRPPRC, MALSU1, MAOA, MAVS, MCCC2, MCL1, MDH2, MIPEP, MRPL10, MTHFD1L, MTIF2, NDUFAF2, NDUFB6, NDUFB8, NDUFV3, OCIAD2, OGDH, OXCT1, PC, PCK2, PHB2, PMPCA, PMPCB, PTCD3, PTPMT1, SDHA, SFXN1, SFXN3, SLC25A24, SUCLA2, TACO1, TFAM, TIMM10, TIMM17A, TIMM44, TIMMDC1, TOMM20, TOMM22, TOMM40, TRAP1, TUFM, TXN2, UQCRC2, UQCRQ
Column: 41467_2022_32488_MOESM6_ESM.xlsx-TableS3C_HSV-1-Comparisons-Unnamed_18
Caption: 2-to-5-fold (Fig. 1C). In contrast, influenza downregulates many MCS proteins by approximately 2-fold, and HCoV-OC4**3**  Supplementary Data 3

Genes (15): CLTA, CLTC, GRN, HGS, RPTOR, SNX1, SNX2, SNX6, STX7, TFRC, TMEM106B, TMEM192, VPS26A, VPS35, VPS36
Column: 41467_2022_32488_MOESM6_ESM.xlsx-TableS3C_HSV-1-Comparisons-Unnamed_36; 41467_2022_32488_MOESM6_ESM.xlsx-TableS3D_InflA-Comparisons-Unnamed_41; 41467_2022_32488_MOESM6_ESM.xlsx-TableS3E_OC43-Comparisons-Unnamed_30
Caption: 2-to-5-fold (Fig. 1C). In contrast, influenza downregulates many MCS proteins by approximately 2-fold, and HCoV-OC4**3**  Supplementary Data 3

Genes (49): AKAP9, ARFGEF1, B2M, B4GALT1, BSDC1, CAND1, COG3, COG5, COPB1, COPE, FAM114A1, GCC1, GCC2, GGA2, GOLGA1, GOLGA2, GOLGA3, GOLGB1, GOLIM4, GOLM1, GOLM2, GOPC, GORAB, GORASP2, IGF2R, ITM2B, JAM3, MAN1A2, PSMG1, QSOX2, RHBDD2, SCLY, SLC30A6, SLC35E1, SLC38A10, STX12, STX6, SYAP1, TBC1D23, TGOLN2, TJAP1, TMEM165, TRIP11, USO1, VPS54, VTI1B, YIPF3, ZFPL1, ZNF622
Column: 41467_2022_32488_MOESM6_ESM.xlsx-TableS3C_HSV-1-Comparisons-Unnamed_42; 41467_2022_32488_MOESM6_ESM.xlsx-TableS3E_OC43-Comparisons-Unnamed_35
Caption: 2-to-5-fold (Fig. 1C). In contrast, influenza downregulates many MCS proteins by approximately 2-fold, and HCoV-OC4**3**  Supplementary Data 3

Genes (80): ADD1, AHNAK, AHNAK2, AKAP12, ANXA3, APBB1IP, ARVCF, B2M, BAG3, BAIAP2, BAIAP2L1, BASP1, CALD1, CAST, CCDC124, CCDC93, CDV3, CRYAB, CSDE1, CSPG4, CTNNA1, CTNNB1, CTNND1, DAB2, DNAJB4, EEF2, EHBP1, EIF5, ENAH, ENO1, EPB41L2, EPB41L3, EPB41L5, ERBB2, EZR, FASN, FLNA, FYN, GAPVD1, GPRC5A, HSPB1, KLC2, LIMA1, MAP2K1, MAP4, MSN, MYO1B, MYO1C, NCK1, NCKIPSD, NCS1, NF2, NIBAN2, NID2, NKTR, NSFL1C, PAG1, PAIP1, PANX1, PDAP1, PHGDH, PPP6R3, PRKCA, RAB23, ROBO1, S100A4, SCIN, SCRIB, SIPA1L1, SLC16A1, SLC1A5, SLC2A1, SNX9, SOD1, STOM, STX4, TBC1D10A, TJP2, TMEM63B, XPC
Column: 41467_2022_32488_MOESM6_ESM.xlsx-TableS3C_HSV-1-Comparisons-Unnamed_48; 41467_2022_32488_MOESM6_ESM.xlsx-TableS3E_OC43-Comparisons-Unnamed_40
Caption: 2-to-5-fold (Fig. 1C). In contrast, influenza downregulates many MCS proteins by approximately 2-fold, and HCoV-OC4**3**  Supplementary Data 3

Genes (9): FAF2, HSD17B11, LPCAT1, LPCAT2, NSDHL, PLIN2, PLIN3, SET, TMT1A
Column: 41467_2022_32488_MOESM6_ESM.xlsx-TableS3C_HSV-1-Comparisons-Unnamed_54
Caption: 2-to-5-fold (Fig. 1C). In contrast, influenza downregulates many MCS proteins by approximately 2-fold, and HCoV-OC4**3**  Supplementary Data 3

Genes (252): AAMP, ABCE1, ABCF1, ABCF2, ADSL, AHNAK, AHNAK2, AIMP1, AKAP12, AKR1C1, ALDH1A1, ALG2, AMPD2, AP1G1, AP5S1, APBB1IP, APEH, ARFGEF1, ARHGEF1, ARHGEF18, ARMC6, ASMTL, ASNS, ATXN2, ATXN2L, B2M, BABAM1, BAG3, BAG6, BAIAP2, BAIAP2L1, BRD7, CACYBP, CALB2, CALCOCO1, CAND1, CAPRIN1, CARS1, CASP8, CAST, CCDC124, CCDC43, CCNA2, CCNB1, CCNB2, CDC20, CDV3, CIAO2A, CNN3, COPB1, CRTC3, CRYAB, CSDE1, CSE1L, CYB5A, DARS1, DAZAP1, DDI2, DIS3, DNAJB4, DNM1L, DOCK5, EEF2, EHBP1, EIF2AK2, EIF2B5, EIF2S1, EIF3G, EIF4B, EIF4G1, EIF4G2, EIF5, ELP3, ENAH, ENO1, EPRS1, EPS15, ERAL1, ESD, FAM114A1, FAM120A, FASN, FKBP4, FLII, FLNA, FMR1, FXR1, FYN, G3BP2, G6PD, GAPVD1, GEMIN5, GIGYF2, GORAB, GPS1, GSPT2, HARS1, HMMR, HSP90AA1, HSPB1, HSPH1, HUWE1, IFIT1, IGF2BP2, IKBKG, KCMF1, KIF5B, KLC2, KPNA1, KPNB1, LARP4, LARP4B, LIMA1, LPP, LRCH3, LTN1, LTV1, MAGED2, MAP1B, MAP2K1, MAP4, MAPRE1, MCMBP, MIOS, MTHFD1, NAA16, NCK1, NCOR1, NEDD8, NF2, NIBAN2, NKTR, NME1, NR3C1, NSFL1C, NTMT1, NUDC, OLA1, OPTN, OXSR1, PABPC4, PAIP1, PCBD1, PDAP1, PDCL3, PFDN2, PHGDH, PIN1, PKM, PLCG1, PPIL4, PPP1R13L, PPP3CA, PPP6R1, PPP6R3, PRKCA, PRKCD, PRRC2C, PSAT1, PSMB7, PSMC1, PSMD3, PSMF1, PSMG1, PUM1, PUM2, PXN, RAB23, RABGAP1, RAD23A, RANBP1, RANGAP1, RARS1, RBMS1, RCOR3, RDH14, RELA, RIPK2, RNASEH2A, RNH1, RPAP3, RPL10, RPL13, RPL19, RPL24, RPL27A, RPN1, RPS16, RPS23, RPS24, RPS3A, RPS6, RPS8, RRM2B, SAE1, SAMD4B, SERBP1, SH2D4A, SH3GL1, SHB, SHC1, SLAIN2, SND1, SNX17, SNX9, SOD1, SPAG9, SPATS2, SPATS2L, SPC25, SQSTM1, ST13, STAT1, STAT5A, STAU1, STRAP, STXBP2, STXBP5, TAB1, TACC3, TBC1D2B, TES, THUMPD3, TP53BP2, TRAF2, TSC1, TSC2, TTC1, TXN, TXNDC9, TXNL1, UBA5, UBA6, UBQLN2, UPF3B, VCP, WARS1, WDR26, WRAP53, XPNPEP1, XPO1, XPOT, YARS1, YBX1, YTHDF2, ZC3H15, ZC3H4, ZC3HAV1, ZC3HAV1L, ZFYVE16, ZFYVE9, ZNF622
Column: 41467_2022_32488_MOESM6_ESM.xlsx-TableS3C_HSV-1-Comparisons-Unnamed_60
Caption: 2-to-5-fold (Fig. 1C). In contrast, influenza downregulates many MCS proteins by approximately 2-fold, and HCoV-OC4**3**  Supplementary Data 3

Genes (266): ABL1, ACTL6A, ADAR, ADD1, ADI1, ADPRS, ALKBH3, ANAPC2, ANLN, ANP32A, ANP32B, ANP32E, AP5S1, AQR, ARFGEF1, ARGLU1, ARID1A, ARIH2, ATAD2, ATF7IP, ATG2B, ATN1, AURKB, BABAM1, BAG6, BCL9L, BMS1, BOD1L1, BOP1, BPTF, BRD4, BRD7, BRD9, BYSL, C1orf174, C9orf78, CACYBP, CAND1, CAPG, CARM1, CBX4, CBX5, CBX8, CCDC86, CCNA2, CCNDBP1, CCNK, CCNT1, CDC20, CDC27, CDK12, CDK2, CDKN2AIP, CEBPB, CELF1, CENPB, CGGBP1, CHAMP1, CHD2, CHD4, CHD8, CIZ1, CLASRP, CNDP2, COPS5, CPSF1, CPSF6, CREB1, CREBBP, CRKL, CRTC2, CRTC3, CSE1L, CSPG4, CSTF1, CSTF2, CSTF2T, CSTF3, CTBP1, CTNNBL1, CTR9, CUL2, CUL4B, CWC27, CXXC1, DAXX, DAZAP1, DBR1, DCAF11, DDB1, DDI2, DDX21, DDX55, DEK, DIS3, DNAJB4, DNAJB6, DNAJC8, DOCK1, DPF3, DVL2, EFTUD2, ELAC2, EP300, ERCC1, ERCC3, ERCC5, ERF, EWSR1, FAHD1, FAM114A1, FAM50A, FANCI, FEN1, FIP1L1, FKBP4, FKBP5, FLII, FOSL2, FOXO3, FUBP1, FUS, GABPA, GATAD2A, GATAD2B, GET3, GET4, GINS3, GLYR1, GORAB, GPKOW, GPS1, GRWD1, GTF2E1, GTF2E2, GTF2F1, GTF2H1, GTF2I, GTF3C5, H1-10, HDAC1, HDGF, HEATR3, HECTD1, HEXIM1, HIRA, HNRNPA0, HNRNPA1, HNRNPA2B1, HNRNPA3, HNRNPAB, HNRNPC, HNRNPD, HNRNPF, HNRNPH1, HNRNPH2, HNRNPK, HNRNPL, HNRNPM, HNRNPR, HNRNPU, HNRNPUL1, HNRNPUL2, HSPH1, HTATSF1, HUWE1, ID1, ILF3, IMP3, INTS9, IRF2BP2, IRF2BPL, ITCH, IWS1, KDM3B, KHDRBS1, KHSRP, KIAA1143, KIF20A, KIF23, KIF2A, KIN, KPNA1, KPNA2, KPNA4, KPNB1, KRR1, LEO1, LONP1, LOXL2, LSM2, LTV1, LYAR, LYST, MAEA, MAGED2, MAPK7, MASTL, MBD1, MBD2, MBNL1, MCM2, MCM4, MCM5, MCM6, MCM7, MCMBP, MED10, MED6, MEF2D, METTL1, MGLL, MGMT, MICAL3, MIER1, MIOS, MKI67, MLH1, MMS19, MNAT1, MORC3, MORF4L2, MTA1, MTA2, MYO6, NABP2, NACC1, NANS, NASP, NCBP2, NCOR1, NEDD8, NFX1, NMRAL1, NOL6, NONO, NOP14, NOP58, NOSIP, NPM1, NR2C2, NR3C1, NSA2, NSFL1C, NSUN5, NTMT1, NUB1, NUCLEOLIN, PARP1, PBRM1, PBX1, PCBD1, PCNA, PCNP, PDCL3, PDS5A, PDS5B, PDXK, PELP1, PES1, PFKFB2, POLR1G, RBIS, RIMOC1, TASOR, TASOR2
Column: 41467_2022_32488_MOESM6_ESM.xlsx-TableS3C_HSV-1-Comparisons-Unnamed_66
Caption: 2-to-5-fold (Fig. 1C). In contrast, influenza downregulates many MCS proteins by approximately 2-fold, and HCoV-OC4**3**  Supplementary Data 3

Genes (89): ABL1, AFG3L2, AHNAK, ANK2, ANO6, ANXA2, ANXA6, ATG5, ATP1B1, ATP2A2, ATP2A3, ATP2B1, ATP2B4, ATP2C1, BAX, BIN1, CACNA2D1, CACNB3, CAMK2D, CDK5, CHERP, CUL5, CYBA, DIAPH1, EHD3, F2, FGF2, FKBP1A, FMR1, FYN, G6PD, GAS6, GEM, GSTM2, GSTO1, HOMER3, HSPA2, HTT, IBTK, ITGAV, ITPR2, ITPR3, JPH2, LETM1, LGALS3, LYN, MCOLN1, MCU, MICU1, NCS1, NOL3, P2RX4, PANX1, PDPK1, PKD2, PLCG1, PMPCB, PRKACA, PRKD1, PRNP, PSEN1, PTPRJ, RASA3, RRAD, S100A6, SEC61A1, SESTD1, SLC25A25, SLC3A2, SLC8A1, SLC9A1, SRI, STIM1, STOML2, SUMO1, THADA, THY1, TMCO1, TMEM165, TMEM38B, TPCN1, TRPC4, TRPM4, TRPV2, UBASH3B, UBQLN1, VDAC1, VMP1, YWHAE
Column: 41467_2022_32488_MOESM6_ESM.xlsx-TableS3C_HSV-1-Comparisons-Unnamed_84
Caption: 2-to-5-fold (Fig. 1C). In contrast, influenza downregulates many MCS proteins by approximately 2-fold, and HCoV-OC4**3**  Supplementary Data 3

Genes (113): ABCD1, ACADVL, ACSL3, ADM, AKT1, AKT2, APOB, APOE, APPL2, ARV1, ASAH1, ATP1A1, CAPN2, CAV1, CCN1, CD81, CDC42, CDK4, CERS2, CHP1, CPT1A, CREB1, CRTC3, CTDNEP1, DAB2, DAB2IP, DAGLB, DDX20, DGKQ, DGKZ, DHCR7, DKK3, DNAJC15, DNAJC19, EDF1, EIF6, ELOVL5, ERLIN1, ERLIN2, F2, FABP3, FABP5, FAM3A, FGF2, FLT1, GOLM1, H6PD, IDH1, IGFBP7, IRS1, IRS2, LACTB, LAMTOR1, LDLR, LDLRAP1, LPCAT1, LPCAT3, LPGAT1, LPIN1, LYN, MACROH2A1, MBOAT7, MLYCD, MTMR1, MTMR2, MTMR3, MTMR4, MTMR9, MTOR, NCOR1, NFKB1, NPC2, OPA3, ORMDL2, PANK2, PDGFRA, PDGFRB, PDK2, PHB2, PIBF1, PIK3R4, PIP4K2A, PIP4K2B, PIP4K2C, POR, PPP2R5A, PRKAA1, PRKAG2, PRKCD, PRKD1, PRMT3, PSAP, PTGS2, PTK2, RNF213, SCARB1, SEC14L2, SF1, SIRT1, SLC27A1, SOD1, SPHK2, SRC, STAT5B, STOML2, STUB1, TBL1XR1, TGFB1, TREX1, TSPO, TTC39B, VAV2, ZMPSTE24
Column: 41467_2022_32488_MOESM6_ESM.xlsx-TableS3C_HSV-1-Comparisons-Unnamed_90
Caption: 2-to-5-fold (Fig. 1C). In contrast, influenza downregulates many MCS proteins by approximately 2-fold, and HCoV-OC4**3**  Supplementary Data 3

Genes (179): ABCD1, ABCD3, ABLIM3, ACOT8, ADPRH, ANLN, AP4M1, ARF4, ARFIP2, ARHGEF10, ARL3, ARMC9, ASAP1, ATG16L1, ATG2A, ATG5, ATG9A, ATP2A2, ATXN10, ATXN2, ATXN2L, AUP1, BAG3, BCCIP, BRIX1, C1QBP, CCDC88A, CCP110, CDK2, CEP41, CEP97, CETN2, CFL2, CHMP1A, CHMP2B, CHMP5, CHMP7, CLASP1, CLASP2, CSRP1, CSRP2, CYLD, DDX28, DDX3X, DDX6, DHX29, DHX30, DHX37, DLGAP5, DNAAF10, DRG1, DYNLL1, EHD1, EHD4, EHMT2, EIF2A, EIF4ENIF1, EML3, EXOC5, FARP2, FLNA, FLNC, FNBP1L, FSCN1, GBF1, GORASP2, GSN, HACL1, HAUS5, HAUS6, HAUS8, HDAC6, HTT, IFT140, IFT74, IFT81, KIF15, KIF2A, LMOD1, LRSAM1, LZTS2, MAP1LC3B2, MAP4, MAPRE2, MAPRE3, MAVS, MDN1, MRPS2, MRTO4, MTMR3, NEK7, NPM1, NUDCD3, OGFOD1, PAFAH1B1, PATL1, PCM1, PDCD6IP, PDGFRA, PEX1, PEX13, PEX14, PEX16, PEX19, PEX3, PEX5, PIBF1, PIKFYVE, PIP4K2A, PIP4K2C, PLEC, PLK1, PRKDC, PTPN23, PUM2, RAB23, RAB32, RAB34, RAB3GAP1, RAB43, RAB8B, RABEP2, RALB, RB1CC1, RC3H1, RCC1, RHOA, RNF213, RPL24, RPL38, RPL5, RPLP0, RPS27L, RPS3, RPS5, RRS1, SCFD1, SCP2, SDC4, SDCBP, SEPTIN6, SMC3, SMCR8, SNX30, SNX7, SRF, STAG1, STAG2, STAM, STAM2, STX12, SYNE2, SYNPO, SYNPO2, TIA1, TMEM135, TP53INP2, TPR, TPX2, TRAPPC12, TSG101, TTC8, TUBB, TUBGCP3, TUBGCP6, TXNDC15, UBAP2L, UBQLN1, VPS11, VPS25, VPS36, VPS37B, VPS4A, WDR11, XRCC5, YAP1, YTHDF3, ZFAND6, ZFYVE1
Column: 41467_2022_32488_MOESM6_ESM.xlsx-TableS3C_HSV-1-Comparisons-Unnamed_96
Caption: 2-to-5-fold (Fig. 1C). In contrast, influenza downregulates many MCS proteins by approximately 2-fold, and HCoV-OC4**3**  Supplementary Data 3

Genes (199): ANK2, ANKRD50, ANXA2, ANXA3, AP2M1, AP2S1, AP3M2, AP3S1, AP5B1, AP5S1, ARAP3, ARCN1, ARF4, ARFGAP2, ARFGEF1, ARFGEF2, ARFIP1, ATG5, ATP2A2, ATP2C1, ATP9A, ATXN2, BCR, BIN1, CANX, CAP1, CBL, CCDC91, CD151, CD9, CDC42, CDC42SE2, CDH13, CDK5, CHMP1A, CHMP2B, CHMP5, CHMP7, CLASP2, CLTC, COG1, COG3, COG4, COG5, COMMD1, COPA, COPB1, COPG1, COPS5, COPZ1, CPNE1, CSNK1G3, DAB2, DENND10, DENND3, DNAJC5, DNM1, DPY30, DPYSL2, DTX3L, EFNB2, EHD4, ELMO2, EPHB2, EPN1, EXOC6B, EXOC7, FER, FKBP15, FLNA, FLOT1, FMR1, FNBP1L, FYN, GCC2, GGA1, GGA2, GOLGA5, GOLGA7, GOLPH3L, GREM1, GRIPAP1, GSN, HEATR5A, HNRNPK, HRAS, HSPG2, HTT, HYOU1, IGF2R, ITSN1, JAGN1, KIF1C, LAMP1, LAMTOR1, LDLR, LGALS3, LIMK1, LIN7C, LOXL2, LRP10, LYN, LYST, MAPK1, MGRN1, MIB1, MICAL3, MON1B, MRC2, MYD88, MYO5A, MYO6, NAPA, NAPG, NRBP2, NUMB, OCIAD2, PDCD6IP, PIKFYVE, PIP4K2A, PIP5K1A, PIP5K1C, PITPNB, PLEKHM1, PLIN3, PPP3CA, PPP3CC, PPT1, PREPL, PRKAR1B, PRKCD, PRKCI, PTK2, PTPN23, RAB2B, RAB3D, RAB8B, RABEP2, RABEPK, RALA, RALBP1, RUFY2, SAMD9, SCARB1, SCFD1, SCFD2, SCIN, SDC4, SDCBP, SDF4, SEC23A, SEC23B, SEC24D, SFT2D3, SH3BP1, SH3BP4, SH3GL1, SLC66A2, SNX33, SNX6, SORT1, SPAG9, SPHK2, STXBP2, SV2A, SYT1, TBC1D10A, TBC1D10B, TBC1D4, TBC1D5, TGFBR2, TGFBRAP1, TGM2, THBS1, TMED10, TMED2, TRAPPC11, TRAPPC12, TRAPPC4, TREX1, TSC2, TSG101, UBE2O, VAMP4, VAMP7, VLDLR, VPS11, VPS25, VPS29, VPS35L, VPS39, VPS41, VPS4A, VPS52, VPS53, WDR91, WHAMM, YIPF5, ZFYVE9
Column: 41467_2022_32488_MOESM6_ESM.xlsx-TableS3C_HSV-1-Comparisons-Unnamed_102
Caption: 2-to-5-fold (Fig. 1C). In contrast, influenza downregulates many MCS proteins by approximately 2-fold, and HCoV-OC4**3**  Supplementary Data 3

Paper: PMC9366835 (part 3 of 5)
